Paper: PMC13772456 (part 10 of 12)
Gene lists read by software from the paper's tables and supplementary files (Rummagene). Names were converted to human gene symbols, whatever the organism studied; row order is not kept.

Column: 12957_2026_4546_MOESM3_ESM.csv--Unnamed_301
Genes (14): ADGRE1, DCDC2, EFS, GGTA1, GPI, PSME1, RBP1, RMND5A, RNF7, RTN4R, SAXO4, TAS2R31, TTC36, YWHAQ

Column: 12957_2026_4546_MOESM3_ESM.csv--Unnamed_302
Genes (15): ABHD6, ARAP1, ARF4, CDK11B, FARSB, FMO2, GBP1, GOLGA7, GUK1, ICA1, SUCNR1, TXNRD3, UBASH3A, WDR93, YWHAG

Column: 12957_2026_4546_MOESM3_ESM.csv--Unnamed_303
Genes (13): ACKR4, ANKRD39, BCL11A, CRACR2A, EFL1, GFER, HIVEP1, KLHL5, LGMN, MEIS2, STARD10, ZNF277, ZRANB2

Column: 12957_2026_4546_MOESM3_ESM.csv--Unnamed_304
Genes (14): ACD, C3AR1, CCER2, ITGAX, KLHL18, MRTFB, NOL7, NT5E, PRF1, RAD9A, SLC25A40, TMEM266, VSNL1, ZGLP1

Column: 12957_2026_4546_MOESM3_ESM.csv--Unnamed_305
Genes (14): ALDH3B2, ANKFY1, CARD9, DENND1C, DSTYK, NACC1, PDZK1, SART1, SIGLEC7, TAC4, TNFAIP8, TRAT1, USP6NL, ZBTB5

Column: 12957_2026_4546_MOESM3_ESM.csv--Unnamed_306
Genes (15): ACP3, ATP5PD, C3, CLDND2, GCLM, HCFC1R1, HLA-DOA, PHOSPHO1, R3HDM4, SLC4A11, SSRP1, STAT4, SUPT7L, TMEM140, WSB1

Column: 12957_2026_4546_MOESM3_ESM.csv--Unnamed_307
Genes (16): CASP10, DDX49, DENND6B, FBXO27, GIMAP7, GPR35, HES2, HSD17B10, MYG1, NDP, RPLP1, SLFN12L, SYPL1, TIAM2, TNFRSF9, ZNF700

Column: 12957_2026_4546_MOESM3_ESM.csv--Unnamed_308
Genes (15): ALDH3B1, C16orf86, CIRBP, DACH1, EIF3G, GTF2IRD2B, HACD1, OSBP, PAQR5, PFKFB1, PLEKHA8, PRMT6, SKIC8, SLC35B1, THOC1

Column: 12957_2026_4546_MOESM3_ESM.csv--Unnamed_309
Genes (15): ARID5A, CTSK, DORIP1, DPP4, EFS, HAGH, KBTBD4, KLRD1, LONRF1, PELI3, PRAC2, PTPRF, SMIM30, TRMT112, ZBTB49

Column: 12957_2026_4546_MOESM3_ESM.csv--Unnamed_310
Genes (15): ANKRD44, ATP6V1E1, CD40LG, COL23A1, COQ4, EGLN3, HOXC9, NAPB, PEPD, PLAC8, RHPN1, SLC8B1, TIMMDC1, TMEM168, ZNF674

Column: 12957_2026_4546_MOESM3_ESM.csv--Unnamed_311
Genes (15): CISD3, HOXA9, IFFO2, MAP1S, NFKB2, P2RY13, P4HA2, PGAP1, PRPH2, PTPN22, RFX3, SLC25A17, SPN, XRCC5, ZNRF2

Column: 12957_2026_4546_MOESM3_ESM.csv--Unnamed_312
Genes (15): ADAM8, AKTIP, C1orf159, CCDC13, ELOVL7, ENDOG, FGR, LRG1, MAML2, SMIM7, SPATA1, TBC1D5, TRABD, TRAK2, ZCCHC4

Column: 12957_2026_4546_MOESM3_ESM.csv--Unnamed_314
Genes (16): ACOT8, ARSL, CEBPZOS, ESPN, GLRX, HLA-DRB1, MROH6, PILRA, PLCB2, PSORS1C2, QPCT, RABL2A, RASSF8, RPL8, ZAP70, ZNF554

Column: 12957_2026_4546_MOESM3_ESM.csv--Unnamed_316
Genes (14): BAHCC1, CEP19, CRB3, HGS, ING5, KIF12, LIMK2, MCRS1, NDUFS1, RPLP0, SDHAF3, SIGLEC11, ZNF684, ZNF831

Column: 12957_2026_4546_MOESM3_ESM.csv--Unnamed_318
Genes (18): AKT1S1, ASXL1, CDH3, CTLA4, CTSK, DUSP28, DYNLT2B, ESRRA, FAAP100, FCN1, FLI1, FUT1, HACD3, HSPE1, LTB4R, MMP3, STX16, ZSCAN25

Column: 12957_2026_4546_MOESM3_ESM.csv--Unnamed_319
Genes (14): ARHGAP15, CCNYL1, CHODL, DRC9, GRWD1, HS3ST2, LILRA6, LRRC8E, PLEKHN1, PNOC, SLC39A4, TAF3, ZNF763, ZNF786

Column: 12957_2026_4546_MOESM3_ESM.csv--Unnamed_320
Genes (16): CDC34, CHAC2, EHD1, FCRL6, LAX1, MTA2, PERM1, PRKCD, SIGLEC8, SLC25A4, SLC27A4, ST13, TP63, ZFP1, ZNF337, ZNF785

Column: 12957_2026_4546_MOESM3_ESM.csv--Unnamed_321
Genes (15): BAMBI, CARMIL2, CASP7, CTSG, IL27RA, KLHDC1, OMA1, PRMT1, PROCA1, SAMD5, SGCE, SLC19A1, TRABD, TSSK3, VNN2

Column: 12957_2026_4546_MOESM3_ESM.csv--Unnamed_322
Genes (16): EIF3M, ERMP1, FAM131C, GIMAP8, KCTD20, LCA5L, LILRA2, LMF1, MC1R, P2RY8, PCYOX1L, SLC37A3, SPAG8, STX10, ZNF526, ZRSR2

Column: 12957_2026_4546_MOESM3_ESM.csv--Unnamed_323
Genes (15): BATF, CISH, CYTH3, DNAAF4, DNAJB4, DQX1, KHSRP, NPAS2, PAM16, PLPP6, RPS17, SOX7, SPOCK2, TOMM20L, TXNDC5

Column: 12957_2026_4546_MOESM3_ESM.csv--Unnamed_324
Genes (14): C1QBP, CRYAB, DNAH17, EMC9, IGSF3, JUNB, KLF6, MARCHF1, MCCC1, POLD4, PPP2R3B, PRR15, RHD, RPS25

Column: 12957_2026_4546_MOESM3_ESM.csv--Unnamed_325
Genes (16): AOC2, CBLN3, CCDC85B, EPHA4, FAM234A, HK3, ITFG1, KCNJ5, NUP50, RTN3, SFTPC, SLC25A41, SRI, ST6GALNAC2, WBP1, WDR19

Column: 12957_2026_4546_MOESM3_ESM.csv--Unnamed_327
Genes (16): ANKRD28, ARHGEF40, CCDC120, CYP20A1, ITPK1, KCNIP4, MARCO, PDE11A, PSPH, QDPR, S100A9, STAM, WDR97, ZFP41, ZNF101, ZNF205

Column: 12957_2026_4546_MOESM3_ESM.csv--Unnamed_328
Genes (17): C12orf57, CALB2, CLEC11A, CXCL3, DUSP22, FAM167B, FRMD4A, IFT56, LCP1, LILRB3, MLH1, PPP1CA, SEMA4A, SERPINF2, SFN, SKOR1, TIMM44

Column: 12957_2026_4546_MOESM3_ESM.csv--Unnamed_330
Genes (16): CARMIL1, COMMD3, GALK1, ISY1, KLK1, LAIR2, MROH8, NCOA6, NCR3, NR2F2, PRSS8, SIGLEC5, SPINK5, TMEM223, TRIM56, TTC7A

Column: 12957_2026_4546_MOESM3_ESM.csv--Unnamed_331
Genes (17): C10orf90, C17orf107, CDKN1B, COG1, DIPK2B, LCP2, LMTK3, LSS, MRPL20, MRPL46, MTHFD2, PARP14, SARS1, SCNN1B, TSPOAP1, TTC3, ZNF683

Column: 12957_2026_4546_MOESM3_ESM.csv--Unnamed_332
Genes (12): CCR4, DNAJC13, DNM2, DSTN, GBP5, NHSL3, P4HA1, PNMA3, RPS23, S100A2, SRSF8, TBC1D19

Column: 12957_2026_4546_MOESM3_ESM.csv--Unnamed_333
Genes (12): ABCB1, ACVR1, C3orf62, CNPY2, DNAAF8, GJB1, HDGFL2, KRT86, PRKCH, TNS4, TSR1, UBE2O

Column: 12957_2026_4546_MOESM3_ESM.csv--Unnamed_334
Genes (13): ADI1, CD300C, CRYL1, ELMO1, FGF22, HSPBAP1, KIF21B, MRPL27, NOP56, PKNOX1, PLA2G2D, SEC16A, SERINC3

Column: 12957_2026_4546_MOESM3_ESM.csv--Unnamed_335
Genes (15): CD82, CENPX, ERLIN2, F13A1, GNS, MARVELD2, NAT14, NEDD4L, NOD1, PP2D1, PTPN7, PTPRA, TBC1D4, TREX2, UNC93B1

Column: 12957_2026_4546_MOESM3_ESM.csv--Unnamed_336
Genes (14): ARL4D, ATP6AP1, CCRL2, CIITA, CIZ1, GFRA3, KCNG1, MYCL, PDIA4, PLCL2, RCN3, SENP5, TADA2A, TCEA3

Column: 12957_2026_4546_MOESM3_ESM.csv--Unnamed_338
Genes (13): ACE, APOC1, ARHGEF40, ASPDH, CD180, CFAP96, CPAMD8, KMT2B, LRRFIP2, PKD2, TC2N, UPK3A, ZBTB7C

Column: 12957_2026_4546_MOESM3_ESM.csv--Unnamed_339
Genes (15): AP2S1, APOBR, CFAP53, DEGS2, ERAL1, GAPDHS, ITGAE, KLF4, LILRB5, MAP3K9, NOMO2, NSA2, PLAA, TAPBPL, TOP6BL

Column: 12957_2026_4546_MOESM3_ESM.csv--Unnamed_340
Genes (15): ABLIM1, ATP5F1C, C1S, CCM2L, CHDH, DCUN1D3, FAAP20, IQANK1, KDELR3, PCYOX1, PUSL1, RELT, RNF39, SUGP2, TNFRSF4

Column: 12957_2026_4546_MOESM3_ESM.csv--Unnamed_341
Genes (13): BASP1, BCL2L12, BHLHE41, CCDC12, CD300A, DNAI4, ITK, MANBA, PSMA1, PTGS1, RTL8C, SPATA6, TRA2A

Column: 12957_2026_4546_MOESM3_ESM.csv--Unnamed_342
Genes (12): CATSPERG, EIF3I, GPSM3, IFIT2, NIPAL1, RHBDL2, RPP14, SCARF2, TBC1D10C, USP20, WDR86, ZBED6

Column: 12957_2026_4546_MOESM3_ESM.csv--Unnamed_343
Genes (12): ATF4, CDHR3, COTL1, GLG1, IL33, MEX3D, P2RX1, PDSS1, PHKG1, PRSS22, TJP2, VAMP5

Column: 12957_2026_4546_MOESM3_ESM.csv--Unnamed_344
Genes (14): CHCHD5, CHIC1, COPZ1, DNAAF8, FAM78A, HM13, IRX2, LETM2, PRSS23, PSME1, RALY, RNASE4, SLC12A6, TEAD2

Column: 12957_2026_4546_MOESM3_ESM.csv--Unnamed_345
Genes (14): ATXN1, CCL2, CD38, CSNK2A3, FBXL13, GBP1, HOXC5, INTS5, PALMD, PRKRA, RUNDC3B, TMEM160, TMEM45A, ZFR

Column: 12957_2026_4546_MOESM3_ESM.csv--Unnamed_346
Genes (13): ADAM28, EIF4E3, ETS2, FARSA, GLIPR1L1, LRRC69, MYL6B, OGFOD1, PSMC4, RAB39B, RHOC, RHOG, ZNF185

Column: 12957_2026_4546_MOESM3_ESM.csv--Unnamed_347
Genes (17): AMMECR1, ASS1, C1orf54, C3AR1, DUSP5, FAM114A1, GFRA3, HLA-DQB1, LRRC28, LYPLA2, MPZL2, PCMTD2, POLD2, SELENOM, SYCP2, TCAF2, TMEM63A

Column: 12957_2026_4546_MOESM3_ESM.csv--Unnamed_348
Genes (15): AKR7L, C8G, CAPN15, CCDC181, CFD, CLEC4A, CYB561D2, DENND1C, EMP2, MMP8, PET117, SLC25A45, SRGAP2, TSG101, VSIG10L

Column: 12957_2026_4546_MOESM3_ESM.csv--Unnamed_349
Genes (14): AP1M2, ATP6V1C2, CHPT1, CHRNA6, COX4I1, FAM168B, FRAT1, HAMP, METTL21A, NOL3, RAB5A, SAMD15, SLC35G2, SLC44A5

Column: 12957_2026_4546_MOESM3_ESM.csv--Unnamed_350
Genes (13): CLMB, ITGB4, MARS2, MLIP, NOPCHAP1, PTPN9, PTPRN2, PTPRO, RASGEF1A, RAVER1, SH3BGR, STAT4, ZC3H7A

Column: 12957_2026_4546_MOESM3_ESM.csv--Unnamed_351
Genes (14): ABCA7, BABAM1, BGLAP, CTDSP1, DERL2, DNAJB11, FPR2, FRAT2, MED25, PLA2G4C, PRKCE, PTHLH, SDC1, SLFN12L

Column: 12957_2026_4546_MOESM3_ESM.csv--Unnamed_352
Genes (15): APMAP, CABYR, CD14, CDC50B, CHI3L2, CLASP1, DGKZ, DPM3, NPIPB15, NSFL1C, SGK2, SPDYE21, TEKT2, TMEM238, TSC22D3

Column: 12957_2026_4546_MOESM3_ESM.csv--Unnamed_353
Genes (15): CBFA2T3, FAM161A, FAM180B, GYG1, IQCN, KLF8, KLRD1, MLF2, NOC2L, PHYHD1, PKNOX2, S100A1, TMCC3, TNFRSF11B, VSIG8

Column: 12957_2026_4546_MOESM3_ESM.csv--Unnamed_354
Genes (16): CSTF2, DAPK3, DHRSX, DNAAF11, EID3, IL12RB1, IRF3, LTF, MCEMP1, MPDZ, NAP1L2, PDPK1, PLAC8, S1PR5, VSIG10, ZNF518B

Column: 12957_2026_4546_MOESM3_ESM.csv--Unnamed_355
Genes (16): BIN1, BST1, C1RL, C4B, ERI3, GMDS, HM13, HYOU1, KLHL9, LSR, PDE6G, PTPN22, PTRH1, RBMS2, RWDD2B, TPSD1

Column: 12957_2026_4546_MOESM3_ESM.csv--Unnamed_356
Genes (13): ARHGEF17, ARTN, C2CD4C, ERCC2, FGR, FIZ1, GPR55, GRK4, MSL2, PABIR3, TGFB2, TIMCC, TM7SF2

Column: 12957_2026_4546_MOESM3_ESM.csv--Unnamed_357
Genes (14): AADAT, ASPHD2, AVPR2, CDKAL1, COL4A1, CPSF1, DEFB1, FPGS, KCTD6, MS4A14, PHF21A, S100A4, SLC5A4, WNT3

Column: 12957_2026_4546_MOESM3_ESM.csv--Unnamed_359
Genes (16): AAK1, BIRC7, BLNK, CAMK1, CCDC152, CXADR, FBXL19, GPR135, MAP3K12, MGME1, MKRN2OS, SARDH, SAXO2, SELENOK, SLC43A1, SLC9A9

Column: 12957_2026_4546_MOESM3_ESM.csv--Unnamed_360
Genes (13): APLF, C8G, CA12, CMTM1, FADS3, HLA-DRB1, MRPL24, NICOL1, NLRX1, NMRK1, RASSF5, SOBP, TNFSF15

Column: 12957_2026_4546_MOESM3_ESM.csv--Unnamed_361
Genes (15): CD96, CD99, COQ7, EEF2, GPR27, GPX2, KDM4D, NADSYN1, NOL3, PEBP4, POLR1B, RUSF1, SNX32, TMEM47, ZNG1A

Column: 12957_2026_4546_MOESM3_ESM.csv--Unnamed_362
Genes (15): ADCY7, AMPD2, CCDC69, CHST11, CLMB, FAS, HLA-DOB, NDOR1, NMU, PANK2, PLEKHF1, ROPN1B, STON2, SYNGR3, TEAD1

Column: 12957_2026_4546_MOESM3_ESM.csv--Unnamed_363
Genes (13): APOBEC2, ARID3B, ATG4D, CHRM3, COL3A1, EFNA4, MPV17L, MRPL55, MYL11, MYZAP, SLCO3A1, SMIM14, TENT4B

Column: 12957_2026_4546_MOESM3_ESM.csv--Unnamed_365
Genes (13): AGMAT, C5, CC2D2A, FBXW9, FLI1, NCOA1, NR1H3, OARD1, RHOD, SRCAP, STARD5, TESMIN, TMEM121B

Column: 12957_2026_4546_MOESM3_ESM.csv--Unnamed_366
Genes (12): APRT, ARHGEF37, CMPK2, EML2, GARIN5A, GAS6, KRT10, MLLT1, N4BP1, OXSM, TIMM8A, TINCR

Column: 12957_2026_4546_MOESM3_ESM.csv--Unnamed_368
Genes (11): AGBL2, CMIP, CTSA, DERL3, FCRL6, IMMP1L, RASGRP4, RPL37, SP6, STK38, STMN2

Column: 12957_2026_4546_MOESM3_ESM.csv--Unnamed_369
Genes (11): ALOX5, BCL7C, DAPL1, LRIG1, PDHB, PLAGL2, S100B, SANBR, SLC24A3, SSR4, TRPM2

Column: 12957_2026_4546_MOESM3_ESM.csv--Unnamed_370
Genes (10): AQP9, CCDC7, CCDC87, CLDN1, COMTD1, GIMAP8, MAST3, NHSL1, PSMB2, PTPRG

Column: 12957_2026_4546_MOESM3_ESM.csv--Unnamed_371
Genes (10): GLIPR2, HEMK2, KRTCAP3, MAP3K12, OPN3, OTUD1, PHEX, RAB40C, SERPINB2, SLC35D1

Column: 12957_2026_4546_MOESM3_ESM.csv--Unnamed_373
Genes (13): CD5L, CHRM1, DNMT3A, F11R, INKA1, MAVS, NBPF19, OTUB2, RAB1B, RGS18, RPS9, UBL5, VLDLR

Column: 12957_2026_4546_MOESM3_ESM.csv--Unnamed_374
Genes (11): CNOT3, GLYR1, IRX1, MAPK12, MESD, NBPF14, PLEKHB2, RPS6KA1, TIMP2, TMEM219, UBA52

Column: 12957_2026_4546_MOESM3_ESM.csv--Unnamed_376
Genes (13): ALKBH2, BBC3, C19orf47, C19orf84, CARD10, CYP4X1, DCTN1, DIPK2A, LILRB3, MIF, NUGGC, RPRD1B, ZC3H3

Column: 12957_2026_4546_MOESM3_ESM.csv--Unnamed_377
Genes (12): ATP6V0C, CGNL1, CHIT1, FBXL2, FOXP3, GABPB2, LDAH, MRPL4, PARD6G, PARP8, POLR1A, TMPRSS13

Column: 12957_2026_4546_MOESM3_ESM.csv--Unnamed_378
Genes (11): ADD3, DYNLRB1, NCR3, NPC1, OLFM2, PDCD5, PRKCQ, RFXANK, SEPTIN6, SETMAR, TMEM79

Column: 12957_2026_4546_MOESM3_ESM.csv--Unnamed_379
Genes (14): ATG9B, EPHB2, HCFC1, IRF2, MRI1, NUDT6, NXT1, PARP14, PRPSAP2, SLC5A10, TMEM43, TRIM7, TTL, ZNF502

Column: 12957_2026_4546_MOESM3_ESM.csv--Unnamed_380
Genes (13): ABCC2, ARL4C, ARMC5, CCR4, CYB5R5, DLK2, EIF5A2, MS4A4E, PSME2, PTGDS, SRMS, ZNF787, ZNRD2

Column: 12957_2026_4546_MOESM3_ESM.csv--Unnamed_381
Genes (13): AKNA, AP3M2, ATP1B3, CBX4, FABP7, FANK1, GOSR2, HTRA4, PRKX, RNF152, SCCPDH, ZNF444, ZNF581

Column: 12957_2026_4546_MOESM3_ESM.csv--Unnamed_382
Genes (10): CLIP2, FLVCR2, FOXK2, HMOX2, HSDL1, KRT27, PDPR, PLA2G2D, TMEM54, ZCCHC3

Column: 12957_2026_4546_MOESM3_ESM.csv--Unnamed_383
Genes (11): ANKRD65, ASRGL1, CNOT11, EGR1, LSM4, OPN3, RASGRP2, RIMS3, SLC45A2, SLC52A2, TOPBP1

Column: 12957_2026_4546_MOESM3_ESM.csv--Unnamed_384
Genes (12): ADAP1, CAD, CIITA, DIP2B, HNRNPAB, IL6, MAP2K7, RGL3, RPGR, SPTLC3, TACC2, TFDP2

Column: 12957_2026_4546_MOESM3_ESM.csv--Unnamed_385
Genes (10): C11orf21, C1orf122, CTSC, GAPT, GGN, INKA1, KIF16B, LINS1, TFCP2L1, UQCRB

Column: 12957_2026_4546_MOESM3_ESM.csv--Unnamed_386
Genes (14): AIP, AKAP13, DNAAF9, H4C16, HARBI1, IPO4, IQCH, LCTL, LRTOMT, LYNX1, MAPK12, MEGF6, RELB, ZNF707

Column: 12957_2026_4546_MOESM3_ESM.csv--Unnamed_387
Genes (14): APOBR, CDC42EP1, DLX1, GTPBP3, PIK3R4, RALGAPA2, RAPGEF5, RPL7A, SF3B2, SLC2A9, STX2, TMC6, TNNC2, ZNF497

Column: 12957_2026_4546_MOESM3_ESM.csv--Unnamed_389
Genes (10): BBS2, BOLA3, CD300A, CD93, HAGHL, IDH3B, LIPG, RAMAC, RNASE2, TUFT1

Column: 12957_2026_4546_MOESM3_ESM.csv--Unnamed_391
Genes (12): BMX, CD300LB, CNTFR, DOLK, GFUS, MRI1, RASAL1, THADA, TIFAB, TMEM69, TPBG, TRIM45

Column: 12957_2026_4546_MOESM3_ESM.csv--Unnamed_392
Genes (11): ARHGEF10L, BTLA, C5orf58, DOCK10, MALSU1, MS4A4E, PIGQ, PLEKHA7, POFUT1, PPP1R14C, TIGD5

Column: 12957_2026_4546_MOESM3_ESM.csv--Unnamed_393
Genes (13): BLOC1S1, CCDC97, CD38, DHTKD1, DIS3L, FBXO48, KXD1, PKP2, RIPK3, RRAS, SIGLEC9, TOP1MT, TP73

Column: 12957_2026_4546_MOESM3_ESM.csv--Unnamed_394
Genes (13): ADAM28, ARHGEF19, ARSD, CPT1C, MCUB, PDPR, POLR2I, PTP4A2, THNSL1, TIPARP, TMEM134, UQCC4, WNT4

Column: 12957_2026_4546_MOESM3_ESM.csv--Unnamed_395
Genes (11): ADIPOR1, EMP3, EN1, FAXC, HLA-DQB1, KCNQ1, LRCH3, LYRM1, NOP2, RPS3, WWC1

Column: 12957_2026_4546_MOESM3_ESM.csv--Unnamed_396
Genes (11): ASAP3, CHSY1, CLEC4A, DOCK8, IER2, MACO1, NMRAL1, RFX2, RPL38, S100A16, SPTBN2

Column: 12957_2026_4546_MOESM3_ESM.csv--Unnamed_397
Genes (13): ALDH8A1, EIF2B5, GNA11, KLRB1, LSM7, OPTN, POLB, RAB5B, SLC22A23, STAB1, TET1, UBASH3A, VEGFB

Column: 12957_2026_4546_MOESM3_ESM.csv--Unnamed_398
Genes (11): ATP6V0B, CAMTA1, CRACR2A, EIF4E2, H4C16, HAAO, LRIG3, NLRP2, PARP6, SAA1, WDR74

Column: 12957_2026_4546_MOESM3_ESM.csv--Unnamed_399
Genes (11): CAMK2B, CASP2, COA4, DMWD, IL10, MAP7, MELTF, MST1R, PHF7, PRF1, ZNF497

Column: 12957_2026_4546_MOESM3_ESM.csv--Unnamed_400
Genes (11): AACS, CD14, CLIP4, DIPK1B, KCNA3, LRRN1, MAP4K4, MSR1, PPIL6, RUVBL2, TRAT1

Column: 12957_2026_4546_MOESM3_ESM.csv--Unnamed_401
Genes (11): C2CD2, CLDN7, COXFA4L3, FAM50A, MTFMT, PAQR7, PIP4K2A, SETD1A, TNFRSF17, WDR35, ZDHHC5

Column: 12957_2026_4546_MOESM3_ESM.csv--Unnamed_402
Genes (12): AKAP5, ARHGAP20, DPM2, EFHC2, GAL3ST1, GTF3C2, IL12RB1, LBH, PGF, RBP1, TNFRSF9, ZDHHC24

Column: 12957_2026_4546_MOESM3_ESM.csv--Unnamed_403
Genes (10): CYP26B1, DGUOK, FCAR, IFT52, QTRT1, RPS12, RPS26, SLC26A1, STAP2, THOP1

Column: 12957_2026_4546_MOESM3_ESM.csv--Unnamed_404
Genes (12): ALDH16A1, CFAP70, CHGB, CNNM3, EPS8L2, GPX3, KLHL42, LTB, MRPS26, MTMR2, TGFB2, TPCN2

Column: 12957_2026_4546_MOESM3_ESM.csv--Unnamed_405
Genes (10): C1QL4, COL4A1, FNBP1, GPATCH3, IL17RE, LACTB, METAP1D, PSMB9, RNF121, ZNF23

Column: 12957_2026_4546_MOESM3_ESM.csv--Unnamed_406
Genes (11): ACKR4, CFAP45, EHHADH, EMD, LRRC41, MTERF4, NPW, RCE1, SPN, TPI1, TUBGCP6

Column: 12957_2026_4546_MOESM3_ESM.csv--Unnamed_407
Genes (11): ALG6, BLNK, CCER2, CHCHD2, CHCHD4, FERMT3, GEMIN8, HOXD1, KARS1, NT5C, TLR10

Column: 12957_2026_4546_MOESM3_ESM.csv--Unnamed_408
Genes (11): CAPZB, CCR8, CD177, CYB5R3, DCBLD1, DIP2C, MLLT3, MRPL12, PPP1R21, RASSF5, VPS37C

Column: 12957_2026_4546_MOESM3_ESM.csv--Unnamed_409
Genes (11): BMPR2, CD96, GADD45B, GNG3, HACL1, KIF13A, NADK, NTMT1, PDZK1, THEM6, WNT6

Column: 12957_2026_4546_MOESM3_ESM.csv--Unnamed_410
Genes (11): ACP2, ARFGAP3, FTO, GPR137, GPX1, HLA-DOB, QPRT, SLC4A11, TEX9, TTC9C, ZAP70

Column: 12957_2026_4546_MOESM3_ESM.csv--Unnamed_412
Genes (12): ABHD5, ADCY2, ANKRD16, CCL19, CSNK2A2, FCGR3A, LAMP3, PAQR5, RAD52, SF1, STRN4, ZNF831

Column: 12957_2026_4546_MOESM3_ESM.csv--Unnamed_418
Genes (13): ALOX5, ARMC6, ATP5MC3, CDH2, ELOVL7, ETFRF1, FOSB, NFIB, NPEPL1, NUTF2, TARBP2, VNN2, ZNF23

Column: 12957_2026_4546_MOESM3_ESM.csv--Unnamed_419
Genes (14): ARPC2, ATF7IP2, CCNB1IP1, CDKN2A, CTNNBIP1, DNASE1, EBI3, GNRH2, IL12RB2, INMT, IPO13, KIAA1549, SMIM43, TUBGCP6

Column: 12957_2026_4546_MOESM3_ESM.csv--Unnamed_420
Genes (11): CD55, CHMP2A, ESPN, HOXD1, KANK1, RDH14, RNASEH1, SOWAHD, TRAPPC4, TRIB2, ZBED2

Column: 12957_2026_4546_MOESM3_ESM.csv--Unnamed_423
Genes (12): BMAL1, CDKN2B, DDX28, GCSAM, GJC1, LIMK2, LONP1, NOL4L, PPARGC1A, STIP1, TEX9, TNIP3

Column: 12957_2026_4546_MOESM3_ESM.csv--Unnamed_425
Genes (11): BEND3, CD80, CDK11A, MED16, MMP3, MOB3A, MRPL33, NUGGC, PLGRKT, RAD52, TRPM1

Column: 12957_2026_4546_MOESM3_ESM.csv--Unnamed_426
Genes (12): ADAM19, C16orf89, ECH1, EZH1, FMNL1, FOXP3, IFTAP, LPAR5, MAMDC4, NDUFB10, TPP1, TRPC1

Column: 12957_2026_4546_MOESM3_ESM.csv--Unnamed_427
Genes (11): BCL6B, DHRS9, DNALI1, FAM3B, NSUN4, OXNAD1, PPP2R5B, PRKCQ, RPS17, TMEM9B, VAC14

Column: 12957_2026_4546_MOESM3_ESM.csv--Unnamed_428
Genes (10): ACCSL, BICD1, KCNK13, LMAN2, LRRC8E, MINDY4, PTK2B, SNRPA1, SPIN4, TIMM13

Column: 12957_2026_4546_MOESM3_ESM.csv--Unnamed_431
Genes (12): CDCP1, FAM131C, KIZ, MANBAL, MAP3K14, METTL16, MTHFS, NPEPL1, SEMA4A, SMARCA4, SMIM1, SPACA6

Column: 12957_2026_4546_MOESM3_ESM.csv--Unnamed_432
Genes (13): ADA2, B3GNT2, DDA1, DQX1, ELF4, HEBP1, OGG1, PRKCB, RASGRP2, SMARCAL1, SRRM5, UBXN1, WDR4

Column: 12957_2026_4546_MOESM3_ESM.csv--Unnamed_433
Genes (12): CD28, DNASE1, ENTREP1, LAMB3, LRRC8D, NBAS, NEXN, NUP62, PEX14, PRR15, TAMM41, TTC9

Column: 12957_2026_4546_MOESM3_ESM.csv--Unnamed_434
Genes (11): AMMECR1L, ANAPC13, C11orf21, DCSTAMP, DRD4, EPHA4, IGSF22, MIGA2, PSTPIP2, STRAP, TRIB2

Column: 12957_2026_4546_MOESM3_ESM.csv--Unnamed_435
Genes (11): EMG1, EPB41L5, FSCN2, KAT14, POLR3K, RAB40B, SIN3A, SOX13, SPRR1A, TMCO6, TTC7A

Column: 12957_2026_4546_MOESM3_ESM.csv--Unnamed_436
Genes (11): CYB5R1, DLX1, GPR132, LIPA, NDUFA12, PXYLP1, S100A9, SLC27A2, SLC29A2, SMIM26, ZFP90

Column: 12957_2026_4546_MOESM3_ESM.csv--Unnamed_437
Genes (10): AUP1, CLTRN, EXOSC6, GPT2, NOL4L, NXPE3, PHYH, PLEKHA5, SFN, STK36

Column: 12957_2026_4546_MOESM3_ESM.csv--Unnamed_438
Genes (10): ACTA1, CD93, IRF1, MBOAT2, SLC22A17, TGM1, THRA, TMPPE, ZNF358, ZNF683

Column: 12957_2026_4546_MOESM3_ESM.csv--Unnamed_440
Genes (13): C14orf119, FITM1, GEMIN6, IL4I1, MAMDC4, NCEH1, NGRN, PAK4, POU6F1, PRKCH, SCNN1B, TESK2, TIFAB

Column: 12957_2026_4546_MOESM3_ESM.csv--Unnamed_441
Genes (10): ATIC, BTLA, CEP250, DRC10, ENO1, IFFO1, IL34, ITPRIP, KIF21B, S100A2

Column: 12957_2026_4546_MOESM3_ESM.csv--Unnamed_442
Genes (11): AGBL5, ATF3, BRD4, OR2A7, PCYT1A, PCYT2, PQBP1, S100A5, SIGLEC9, SPATC1L, UNC93B1

Column: 12957_2026_4546_MOESM3_ESM.csv--Unnamed_444
Genes (10): CDK5RAP1, CREM, GTF3C1, LTA4H, MT2A, MYCL, NOSIP, SIGLEC16, SRGAP2C, TAGLN2

Column: 12957_2026_4546_MOESM3_ESM.csv--Unnamed_446
Genes (13): CD226, CELF2, CELSR2, KLRB1, MAMDC2, MCOLN1, MINK1, PABPC3, PC, SLC43A2, SNAI2, TREX2, UPK3A

Column: 12957_2026_4546_MOESM3_ESM.csv--Unnamed_447
Genes (11): DAZAP1, DET1, HAAO, IDNK, INCA1, KAT2B, LAMA1, MYEF2, POLR2D, SERHL2, TAPBPL

Column: 12957_2026_4546_MOESM3_ESM.csv--Unnamed_448
Genes (11): ANKRD34A, FAM32A, HMOX1, MRPS15, POFUT2, RCSD1, RNF19B, SF3B6, SLC7A5, TCEA3, TNFRSF4

Column: 12957_2026_4546_MOESM3_ESM.csv--Unnamed_451
Genes (12): FRMD4B, GPAT3, HENMT1, IL18BP, LRSAM1, MAGOHB, NR4A1, PPM1H, STK36, TNFRSF17, TTC39B, ZG16B

Column: 12957_2026_4546_MOESM3_ESM.csv--Unnamed_455
Genes (13): ACAD9, ATP6V0D1, CHMP3, CLEC16A, CXCL8, DEFB131B, FITM2, IFFO1, LOC102723407, LTB, NCR1, PPP5C, RPS8

Column: 12957_2026_4546_MOESM3_ESM.csv--Unnamed_456
Genes (10): APOE, CHRNE, IGF2R, IL2RA, ITPR1, MAP7D1, MPP7, PSMB9, RNF187, RPL36A-HNRNPH2

Column: 12957_2026_4546_MOESM3_ESM.csv--Unnamed_457
Genes (10): BLMH, CD300E, CLK3, DHX34, FAHD2A, MPRIP, RNF39, TARS3, TRAF4, ZRANB2

Column: 12957_2026_4546_MOESM3_ESM.csv--Unnamed_458
Genes (9): GPD1L, IP6K3, KIAA2013, PTGS1, S100A10, SEPTIN9, TLR10, XIRP1, ZNF714

Column: 12957_2026_4546_MOESM3_ESM.csv--Unnamed_459
Genes (12): ATP13A2, B3GNT5, CCR8, CDKL5, DUSP16, FAM120C, FLACC1, GABRR2, IKBKE, PITPNM1, RHBDL2, TP53TG3D

Column: 12957_2026_4546_MOESM3_ESM.csv--Unnamed_460
Genes (9): ARHGEF18, FCHSD2, IFT38, KLHL38, PRSS22, PTBP1, RPP38, RUNDC3B, ZNF491

Column: 12957_2026_4546_MOESM3_ESM.csv--Unnamed_461
Genes (11): ALG14, ASB1, CCL3L1, ETV2, GFRA1, GUCA1B, NAAA, RAB39B, SERHL2, ZC3H12A, ZNF737

Column: 12957_2026_4546_MOESM3_ESM.csv--Unnamed_462
Genes (10): CCDC110, CD68, CSTB, CTSS, EXTL1, MPG, NDUFAF8, RNASE4, SELENOM, TRIM33

Column: 12957_2026_4546_MOESM3_ESM.csv--Unnamed_463
Genes (9): ABCG1, CCL19, MMRN2, NR1H2, PANK4, SLC25A45, STARD7, TMEM45A, ZNF91

Column: 12957_2026_4546_MOESM3_ESM.csv--Unnamed_466
Genes (9): ABL1, APBA3, CAT, CFAP43, COX7A2L, MAP4K2, MPZL2, PLXNB1, ZNF700

Column: 12957_2026_4546_MOESM3_ESM.csv--Unnamed_468
Genes (10): CCT7, CD101, ERF, GSK3A, NAV2, NOPCHAP1, POC1B, RASGEF1A, TBX1, ZBTB49

Column: 12957_2026_4546_MOESM3_ESM.csv--Unnamed_469
Genes (10): AGTRAP, CCT6B, DEFB131B, FRAT2, IGSF21, MVB12A, NIPAL3, PEX26, PSMB8, ZNF674

Column: 12957_2026_4546_MOESM3_ESM.csv--Unnamed_471
Genes (9): AP1S3, CLK3, DAD1, HDGFL3, KIF9, MMP7, TSC22D3, TYMP, WDR83

Column: 12957_2026_4546_MOESM3_ESM.csv--Unnamed_472
Genes (13): AGAP1, CDC37, CSRNP1, DOT1L, DUSP4, EBI3, FRRS1, LAT2, MPZ, PPP1R12B, SDC1, TNFRSF11B, WDR47

Column: 12957_2026_4546_MOESM3_ESM.csv--Unnamed_473
Genes (14): CDC50B, CLEC10A, DNAJA3, EPHA1, KLF2, LONRF3, NAP1L2, PEX10, PRKD1, RBM15, SGCD, SPRING1, TM2D3, TP53TG3D

Column: 12957_2026_4546_MOESM3_ESM.csv--Unnamed_474
Genes (10): DPEP2, MAP3K13, PDE6G, PIP5K1C, RAB20, RAVER2, TIMM10B, TUBB2A, VSIG8, ZCCHC4

Column: 12957_2026_4546_MOESM3_ESM.csv--Unnamed_475
Genes (9): ADGRG5, NIT2, RGS19, RPS27, RPS6KB2, S1PR5, SAMD13, SLC9A1, TAF1D

Column: 12957_2026_4546_MOESM3_ESM.csv--Unnamed_476
Genes (9): AVPR2, GPR160, LSM10, NAT10, NPLOC4, QSOX1, ST8SIA6, TPSD1, YAP1

Column: 12957_2026_4546_MOESM3_ESM.csv--Unnamed_477
Genes (10): DMAC1, GCSAM, HEMK1, HSD3B7, PCGF5, PRPF19, RAB8A, SYF2, TM7SF2, ZDHHC9

Column: 12957_2026_4546_MOESM3_ESM.csv--Unnamed_479
Genes (9): ATG4B, CD80, CITED4, FKBP5, LRRC61, NR2F6, RNF24, WNT3, ZNF90

Column: 12957_2026_4546_MOESM3_ESM.csv--Unnamed_480
Genes (11): CACNA2D2, CARHSP1, ERGIC3, FMNL1, GID4, ITPA, PLXNB1, RAD51D, TAF13, TMPRSS3, TNNI2

Column: 12957_2026_4546_MOESM3_ESM.csv--Unnamed_481
Genes (9): DDX19B, EIF6, HLA-E, LMLN, MKRN2OS, NAA40, PIK3IP1, PTPRN, TNFSF15

Column: 12957_2026_4546_MOESM3_ESM.csv--Unnamed_482
Genes (11): BCL6B, CCL20, CNNM4, ECM1, GAB3, GPR27, MAP2K5, NLRX1, NRIP1, RNF40, TMEM101

Column: 12957_2026_4546_MOESM3_ESM.csv--Unnamed_484
Genes (10): FKBP2, FPR3, IL12A, MAP3K20, NPPC, SGCB, STON2, TMEM205, TTC24, ZNF684

Column: 12957_2026_4546_MOESM3_ESM.csv--Unnamed_485
Genes (10): ACAP3, ADHFE1, CDC42EP3, EFNA4, FKBP1A, MYL4, SEPHS2, SLC41A2, SYNGR3, ZNF519

Column: 12957_2026_4546_MOESM3_ESM.csv--Unnamed_486
Genes (12): ALG1, ARL2, CNN3, DCAF4L1, EIF4EBP3, EPHA2, GPR75, MPZ, PCP2, SLCO3A1, STX16, UBA3

Column: 12957_2026_4546_MOESM3_ESM.csv--Unnamed_487
Genes (9): C1QL3, CXCL13, CYSRT1, ERICH1, IDH2, PHTF1, PRKD1, RCN1, RHBDF2

Column: 12957_2026_4546_MOESM3_ESM.csv--Unnamed_488
Genes (10): ABCC5, ADA2, ATP13A1, CCL7, KLHL4, LILRB2, MMD, RHOD, RPS21, STK11

Column: 12957_2026_4546_MOESM3_ESM.csv--Unnamed_490
Genes (9): AMIGO2, AP3S2, M6PR, POMT1, PRPS1, RAB3D, STMN3, TMEM52, ZNF337

Column: 12957_2026_4546_MOESM3_ESM.csv--Unnamed_491
Genes (9): ABTB2, ATP5MC2, B4GALT7, HLF, PPIL3, SLC11A1, SLC16A13, TF, ZNF93

Column: 12957_2026_4546_MOESM3_ESM.csv--Unnamed_492
Genes (10): C2orf76, GPR132, NHERF1, OAZ2, PSMF1, SCML4, SLC67A2, SPCS2, STMN2, TSSK3

Column: 12957_2026_4546_MOESM3_ESM.csv--Unnamed_495
Genes (10): BTBD8, FXYD3, IRF1, KLF15, NIT1, PPP1R3F, RAB9B, SLC44A4, STAC3, UPK1A

Column: 12957_2026_4546_MOESM3_ESM.csv--Unnamed_496
Genes (9): ASGR1, DNAJC4, JADE3, KRTCAP3, NPDC1, PARP16, SARS2, WDCP, WDR19

Column: 12957_2026_4546_MOESM3_ESM.csv--Unnamed_497
Genes (11): CBR1, COMMD1, IGF2BP2, IL4I1, LHFPL3, LRRC47, RHEX, RPS29, SLC16A1, SUSD4, TBC1D2

Column: 12957_2026_4546_MOESM3_ESM.csv--Unnamed_502
Genes (12): ADAMDEC1, C3orf18, CNN2, DCTPP1, HYKK, LDHA, MT2A, MYO1B, RFC2, RHBDD1, TSTD1, TUT1

Column: 12957_2026_4546_MOESM3_ESM.csv--Unnamed_503
Genes (9): BCAR3, FUZ, HAX1, ICAM5, MAN2A2, PNLIPRP3, RARRES2, RPN2, THG1L

Column: 12957_2026_4546_MOESM3_ESM.csv--Unnamed_504
Genes (10): AP3D1, CD226, CYP4X1, CYSLTR1, FBRS, KMO, MLLT6, RBM43, STMN3, TMEM18

Column: 12957_2026_4546_MOESM3_ESM.csv--Unnamed_505
Genes (10): CASP4, IL13RA2, MAP4K1, NHEJ1, RAB7A, SPRED3, TF, TMPRSS13, TRAP1, WDR77

Column: 12957_2026_4546_MOESM3_ESM.csv--Unnamed_506
Genes (10): CASP1, CHST9, CLP1, DTD1, IGF1R, MPV17, OLFM2, RBFOX2, RCSD1, ZNF724

Column: 12957_2026_4546_MOESM3_ESM.csv--Unnamed_507
Genes (9): ACTG1, DTHD1, FAM20A, FAM3A, ODAD4, PCDHGC5, PECR, SPNS3, TRIM7

Column: 12957_2026_4546_MOESM3_ESM.csv--Unnamed_508
Genes (9): C17orf100, CAPNS1, FSIP1, GBGT1, KCNK7, MICALL2, PRELID1, SRMS, WDR37

Column: 12957_2026_4546_MOESM3_ESM.csv--Unnamed_509
Genes (9): ACADVL, FABP7, FXYD3, MCRIP2, PDE9A, PEAK3, PSMB3, STRIP1, TAF15

Column: 12957_2026_4546_MOESM3_ESM.csv--Unnamed_510
Genes (10): FCGR3B, GP1BA, GRHL1, NPDC1, PDLIM4, PRPF31, RRAGC, TMEM54, TPMT, UBE2G2

Column: 12957_2026_4546_MOESM3_ESM.csv--Unnamed_511
Genes (10): AAMP, ALKBH3, ATF5, ATP6V0A4, CCDC86, ECI2, IL18BP, LMBR1L, RIMS3, ZNF619

Column: 12957_2026_4546_MOESM3_ESM.csv--Unnamed_512
Genes (10): EXOSC5, GFRA2, IER3, LMOD1, PCBP1, PLAC8L1, SMIM12, SPTLC3, TNFSF14, TTC3

Column: 12957_2026_4546_MOESM3_ESM.csv--Unnamed_513
Genes (9): ANKRD30B, ASNS, CKM, GMPPB, NEDD8, RAC2, TBC1D19, TFCP2L1, TMX4

Column: 12957_2026_4546_MOESM3_ESM.csv--Unnamed_514
Genes (9): ALKBH2, BCKDK, CES1, DOK4, EMC6, KIAA1614, LYNX1, NEMP2, SIGLEC14

Column: 12957_2026_4546_MOESM3_ESM.csv--Unnamed_515
Genes (10): ADI1, BFAR, C12orf75, CDC42EP1, GXYLT2, IGSF6, LOC102723407, NDEL1, PLA2G15, TNFSF10

Column: 12957_2026_4546_MOESM3_ESM.csv--Unnamed_516
Genes (10): ACP6, ALDOA, ARMC7, CA8, IL2RA, RORC, SLC36A4, TMEM41B, TSSK6, VCL

Column: 12957_2026_4546_MOESM3_ESM.csv--Unnamed_519
Genes (9): CACFD1, CD1C, CHI3L1, CLIC3, DUSP10, IDH3G, LRRN2, MAP9, TPBG

Column: 12957_2026_4546_MOESM3_ESM.csv--Unnamed_522
Genes (11): AKAP8L, CCL3L1, CHST9, COPS8, CST7, DAB2, GADD45A, GDF15, GRIPAP1, PMFBP1, TP73

Column: 12957_2026_4546_MOESM3_ESM.csv--Unnamed_524
Genes (10): CDNF, DUS3L, EEFSEC, GMFG, HDAC7, HOXD4, JAM3, MMRN2, SMIM19, STX1B

Column: 12957_2026_4546_MOESM3_ESM.csv--Unnamed_525
Genes (10): AHNAK2, ATP8B4, CCDC134, DNAI4, ENTPD1, LIMD1, MAD2L2, SIRT5, UPK2, WNT4

Column: 12957_2026_4546_MOESM3_ESM.csv--Unnamed_530
Genes (9): ARMC9, ATG7, COPS7B, GLDC, GPNMB, IKZF4, RBCK1, RHOC, WWC1

Column: 12957_2026_4546_MOESM3_ESM.csv--Unnamed_531
Genes (9): CAP2, CCDC9, CCL18, HLA-C, KIAA1614, MTAP, SLC33A2, SPTBN2, SYCP2

Column: 12957_2026_4546_MOESM3_ESM.csv--Unnamed_532
Genes (9): CNNM1, COL5A1, LPIN3, ME1, SLC7A6OS, TFB1M, THSD4, ZBTB17, ZNF148

Column: 12957_2026_4546_MOESM3_ESM.csv--Unnamed_533
Genes (11): AANAT, CCR10, FAM174B, GBP4, LAT2, PAIP2B, PTOV1, SLC22A23, SNTA1, TBL1XR1, TCEANC

Column: 12957_2026_4546_MOESM3_ESM.csv--Unnamed_536
Genes (10): CD63, GAP43, JAK3, LRRN1, MECR, MKNK1, PPP1R2, PSRC1, SLC17A9, TNK1

Column: 12957_2026_4546_MOESM3_ESM.csv--Unnamed_537
Genes (12): ATP10A, CABYR, CORO6, DEMA1, FUT2, JMJD4, KIRREL3, LILRA1, NMT2, PAQR7, RNPS1, ZNF799

Column: 12957_2026_4546_MOESM3_ESM.csv--Unnamed_538
Genes (8): ATXN2L, CCDC184, CXCL11, KRI1, MKNK2, PGF, POLN, ZNF267

Column: 12957_2026_4546_MOESM3_ESM.csv--Unnamed_539
Genes (9): CCDC74B, DLEU7, FLYWCH1, GRAMD1C, IMP4, MORN2, PMFBP1, STAP2, ZNF639

Column: 12957_2026_4546_MOESM3_ESM.csv--Unnamed_540
Genes (9): BORCS8-MEF2B, DDO, NLRC5, SLC30A2, TMEM143, TRAM1L1, ZFAND6, ZNF517, ZNF646

Column: 12957_2026_4546_MOESM3_ESM.csv--Unnamed_541
Genes (9): CKLF, FAM167A, HOXD4, LRRC61, PKD1L2, RAP2B, SLC20A2, THUMPD3, TMEM208

Column: 12957_2026_4546_MOESM3_ESM.csv--Unnamed_542
Genes (11): BAIAP2L1, BTBD2, GLUL, IFIH1, LDLRAD3, OGFOD3, PRMT3, REEP1, SELENOT, UPK2, ZNF518B
